Paper: PMC6719948
Source: Rummagene, which extracts columns of genes from supplementary tables. Genes are given as human symbols even where the study used another organism, and not in the table's order.

Column: ijms-20-04055.nxml--Gene_Symbol
Caption: were identified in our in vitro system and eight of them were complement factors (**Table 4**)  Complement factors and cathepsinsC1RC1QC1SC3C4BCFBCFDCFHCD59FCN1SERPING1MASP1CTSACTSBCTSDCTSFCTSKCTSLCTSZ
Genes (18): C1R, C1S, C3, C4B, CD59, CFB, CFD, CFH, CTSA, CTSB, CTSD, CTSF, CTSK, CTSL, CTSZ, FCN1, MASP1, SERPING1

Column: ijms-20-04055.nxml--Category
Genes (30): AZGP1, C4B, CES1, CFB, CFD, CHI3L2, COL15A1, COL5A3, CTSL, DMKN, DNASE2, GRN, HYOU1, LUM, MCAM, MMP2, MMP8, MYDGF, NRCAM, NRP1, P4HA1, PCSK9, PPIC, PTGDS, RBP4, RCN1, SERPINE2, SERPINH1, SORT1, TXNDC5
